Paper: PMC7912353
Source: Rummagene, which extracts columns of genes from supplementary tables. Genes are given as human symbols even where the study used another organism, and not in the table's order.

Column: main.nxml--TF_name
Caption: region of SARS-CoV-2 isolated from humans and not in the virus isolated from bats (**Table 3**)  TF binding sites present exclusively in genome of SARS-CoV-2 isolated from humans and near starting site of each of virus gene or ORFTHRB (var. 2)GLIS2TFAP2APAX6MZF1KLF4SP9Nr1h3::RxraE2F1EGR1KLF11TBXTE2F6E2F4KLF16Ebf2ZBTB14EGR4SP8KLF5EBF3KLF9
Genes (19): E2F1 E2F4 E2F6 EBF3 EGR1 EGR4 GLIS2 KLF11 KLF16 KLF4 KLF5 KLF9 MZF1 PAX6 SP8 SP9 TBXT TFAP2A ZBTB14

Column: mmc4.xls-SARS-COV-2_HUMAN_TF-Transcription_Factor_Name
Caption: Multimedia component 4
Genes (5): E2F1 E2F4 GLIS2 MZF1 TFAP2A

Column: mmc1.xls-JASPAR_PROMOTER_PANEL-Transcription_Factor_Name
Caption: Multimedia component 1
Genes (464): ALX3 ARGFX ARNT2 ASCL1 ATF2 ATF4 ATOH7 BACH1 BARHL1 BARHL2 BARX1 BARX2 BATF BATF3 BHLHE22 BHLHE23 BHLHE40 BHLHE41 BSX CDX1 CDX2 CDX4 CEBPA CEBPB CEBPD CEBPE CEBPG CLOCK CREB1 CREB3 CREB3L1 CREB3L4 CREM CTCFL CUX1 CUX2 DBP DLX5 DLX6 DMRT3 DMRTA2 DMRTC2 DPRX DRGX DUX4 DUXA E2F1 E2F2 E2F4 E2F6 EBF3 EGR1 EGR4 EHF ELF1 ELF2 ELF3 ELF5 ELK1 ELK3 ELK4 EMX1 EMX2 EN1 EN2 EOMES ERF ERG ESR2 ESRRA ESRRB ESX1 ETS1 ETS2 ETV1 ETV2 ETV3 ETV4 ETV5 ETV6 EVX1 EVX2 FERD3L FEV FIGLA FLI1 FOS FOSL1 FOSL2 FOXA1 FOXA2 FOXA3 FOXB1 FOXC1 FOXC2 FOXD1 FOXD2 FOXE1 FOXF2 FOXG1 FOXH1 FOXI1 FOXK1 FOXK2 FOXL1 FOXN3 FOXO3 FOXO4 FOXO6 FOXP1 FOXP2 FOXP3 GABPA GATA1 GATA2 GATA3 GATA4 GATA5 GATA6 GBX1 GBX2 GCM1 GCM2 GFI1 GLI3 GLIS2 GMEB2 GRHL1 GRHL2 GSC GSC2 GSX1 GSX2 HAND2 HES1 HES2 HESX1 HEY1 HEY2 HIC2 HIF1A HINFP HLF HLTF HMBOX1 HNF1A HNF1B HNF4A HNF4G HOXA1 HOXA10 HOXA13 HOXA2 HOXA4 HOXA5 HOXA6 HOXA7 HOXA9 HOXB13 HOXB2 HOXB3 HOXB4 HOXB5 HOXB6 HOXB7 HOXB8 HOXB9 HOXC10 HOXC11 HOXC12 HOXC13 HOXC4 HOXC8 HOXC9 HOXD10 HOXD11 HOXD12 HOXD13 HOXD3 HOXD4 HOXD8 HOXD9 HSF1 HSF2 HSF4 IKZF1 IRF1 IRF2 IRF5 ISL2 ISX JDP2 JUN JUNB JUND KLF10 KLF11 KLF16 KLF17 KLF2 KLF4 KLF5 KLF6 KLF9 LBX1 LBX2 LEF1 LHX1 LHX2 LHX5 LHX6 LHX9 LIN54 LMX1A LMX1B MAF MAFA MAFF MAFG MAFK MAX MEF2A MEF2B MEF2C MEF2D MEIS1 MEIS2 MEIS3 MEOX1 MEOX2 MGA MITF MIXL1 MLX MLXIPL MNT MNX1 MSANTD3 MSC MSGN1 MSX1 MSX2 MXI1 MYB MYBL1 MYBL2 MYC MYCN MYF5 MYF6 MYOD1 MYOG MZF1 NEUROD1 NEUROD2 NEUROG1 NEUROG2 NFAT5 NFATC1 NFATC2 NFATC3 NFATC4 NFE2 NFE2L1 NFIA NFIC NFIL3 NFIX NFYA NFYB NFYC NHLH1 NKX2-2 NKX2-3 NKX2-5 NKX2-8 NKX6-1 NKX6-2 NKX6-3 NOTO NR1H4 NR1I3 NR2C1 NR2F1 NR2F2 NR3C1 NR3C2 NR4A1 NR4A2 NR5A1 NR6A1 NRL OLIG1 OLIG2 OLIG3 ONECUT1 ONECUT2 ONECUT3 OSR1 OSR2 OTX1 OTX2 OVOL1 OVOL2 PAX3 PAX4 PAX5 PAX6 PAX7 PBX1 PBX2 PBX3 PDX1 PHOX2A PHOX2B PITX1 PITX2 PITX3 PKNOX1 PLAGL2 POU1F1 POU2F1 POU2F2 POU2F3 POU3F1 POU3F2 POU3F3 POU3F4 POU4F1 POU4F2 POU4F3 POU5F1 POU5F1B POU6F1 POU6F2 PRDM1 PRDM4 PROP1 PRRX1 PRRX2 RAX RAX2 RBPJ REL RELA RELB RFX1 RFX2 RFX3 RFX7 RHOXF1 RORA RORB RORC RUNX1 RUNX2 RUNX3 SCRT1 SCRT2 SHOX SIX1 SIX2 SMAD5 SNAI1 SNAI2 SNAI3 SOHLH2 SOX10 SOX12 SOX13 SOX14 SOX15 SOX18 SOX2 SOX4 SOX8 SOX9 SP8 SP9 SPI1 SPIC SREBF1 SREBF2 SRY STAT1 STAT3 TBP TBR1 TBX1 TBX15 TBX18 TBX19 TBX2 TBX20 TBX21 TBX3 TBX4 TBX5 TBX6 TBXT TCF3 TCF4 TCF7 TCF7L1 TCF7L2 TCFL5 TEAD1 TEAD2 TEAD3 TEAD4 TEF TFAP2A TFAP2B TFAP2C TFAP2E TFAP4 TFCP2 TFDP1 TFE3 TFEB TFEC TGIF2LX TGIF2LY THAP1 TLX2 TP73 TWIST1 UNCX USF1 USF2 VAX1 VAX2 VDR VENTX VEZF1 VSX1 VSX2 XBP1 YY1 YY2 ZBTB12 ZBTB14 ZBTB18 ZBTB26 ZBTB32 ZBTB6 ZBTB7A ZBTB7B ZBTB7C ZEB1 ZFP42 ZFP57 ZKSCAN1 ZKSCAN5 ZNF263 ZNF274 ZNF317 ZNF341 ZNF354C ZNF384 ZNF652 ZNF75D ZSCAN29 ZSCAN4

Column: mmc2.xls-Foglio1-Transcription_Factor_Name
Caption: Multimedia component 2
Genes (409): ALX3 ARGFX ARNT2 ASCL1 ATF2 ATF4 ATOH7 BACH1 BARHL1 BARHL2 BARX1 BARX2 BATF BATF3 BHLHE22 BHLHE23 BHLHE40 BHLHE41 BSX CDX1 CDX2 CDX4 CEBPA CEBPB CEBPD CEBPE CEBPG CLOCK CREB1 CREB3 CREB3L1 CREB3L4 CREM CTCFL CUX1 CUX2 DBP DLX5 DLX6 DMRT3 DMRTA2 DMRTC2 DPRX DRGX DUX4 DUXA E2F1 E2F2 E2F4 EHF ELF1 ELF3 ELF5 ELK3 ELK4 EMX1 EMX2 EN1 EN2 EOMES ERF ERG ESRRA ESRRB ESX1 ETS1 ETS2 ETV1 ETV4 ETV5 ETV6 EVX1 EVX2 FEV FIGLA FOS FOSL1 FOSL2 FOXA1 FOXA2 FOXA3 FOXB1 FOXC1 FOXC2 FOXD1 FOXD2 FOXE1 FOXF2 FOXG1 FOXH1 FOXI1 FOXK1 FOXK2 FOXL1 FOXN3 FOXO3 FOXO4 FOXO6 FOXP1 FOXP2 FOXP3 GABPA GATA1 GATA2 GATA3 GATA4 GATA5 GATA6 GBX1 GBX2 GCM1 GCM2 GFI1 GLI3 GLIS2 GMEB2 GRHL2 GSC GSC2 GSX1 GSX2 HAND2 HES1 HES2 HESX1 HEY1 HEY2 HIC2 HIF1A HLTF HMBOX1 HNF1B HOXA1 HOXA10 HOXA13 HOXA2 HOXA4 HOXA5 HOXA6 HOXA7 HOXA9 HOXB13 HOXB2 HOXB3 HOXB4 HOXB5 HOXB6 HOXB7 HOXB8 HOXB9 HOXC10 HOXC11 HOXC12 HOXC13 HOXC4 HOXC8 HOXC9 HOXD10 HOXD11 HOXD12 HOXD13 HOXD3 HOXD4 HOXD8 HOXD9 HSF1 HSF2 HSF4 IKZF1 IRF1 IRF5 ISL2 ISX JUN JUNB JUND KLF10 KLF2 KLF6 LBX1 LBX2 LHX1 LHX2 LHX5 LHX6 LHX9 LIN54 LMX1A LMX1B MAF MAFA MAFF MAFG MAFK MAX MEF2A MEF2B MEF2C MEF2D MEIS1 MEIS2 MEIS3 MEOX1 MEOX2 MGA MITF MIXL1 MLX MLXIPL MNT MNX1 MSANTD3 MSC MSGN1 MSX1 MSX2 MYB MYBL1 MYC MYCN MYF5 MYF6 MYOD1 MYOG MZF1 NEUROD1 NEUROD2 NEUROG1 NEUROG2 NFAT5 NFATC1 NFATC2 NFATC3 NFATC4 NFE2L1 NFIA NFIC NFIX NFYA NFYB NFYC NHLH1 NKX2-2 NKX2-3 NKX2-5 NKX2-8 NKX6-1 NKX6-2 NKX6-3 NOTO NR1H4 NR1I3 NR2C1 NR2F1 NR2F2 NR4A1 NR4A2 NR5A1 NR6A1 NRL OLIG1 OLIG2 OLIG3 ONECUT1 ONECUT2 ONECUT3 OSR1 OSR2 OTX1 OVOL2 PAX3 PAX4 PAX5 PAX7 PBX2 PDX1 PHOX2A PHOX2B PITX1 PITX2 PITX3 PKNOX1 PLAGL2 POU1F1 POU2F1 POU2F3 POU3F1 POU3F2 POU3F3 POU3F4 POU4F1 POU4F2 POU4F3 POU5F1 POU5F1B POU6F1 POU6F2 PRDM1 PRDM4 PRRX1 PRRX2 RAX RAX2 RBPJ REL RELA RELB RFX1 RFX2 RFX3 RFX7 RHOXF1 RORA RORB RORC RUNX1 RUNX2 RUNX3 SCRT1 SCRT2 SHOX SIX1 SIX2 SNAI1 SNAI3 SOHLH2 SOX10 SOX12 SOX13 SOX14 SOX15 SOX18 SOX2 SOX4 SOX8 SOX9 SPI1 SPIC SREBF1 SREBF2 SRY STAT1 STAT3 TBP TBR1 TBX1 TBX18 TBX19 TBX2 TBX20 TBX21 TBX3 TBX4 TBX5 TBX6 TCF3 TCF7 TCF7L1 TCF7L2 TCFL5 TEAD1 TEAD2 TEAD3 TEAD4 TEF TFAP2A TFAP2B TFAP2C TFAP2E TFAP4 TFCP2 TFE3 TFEB TGIF2LX TGIF2LY THAP1 TLX2 TWIST1 UNCX USF1 USF2 VAX1 VAX2 VDR VENTX VEZF1 VSX1 VSX2 XBP1 YY1 YY2 ZBTB12 ZBTB18 ZBTB26 ZBTB32 ZBTB7A ZBTB7C ZFP42 ZFP57 ZKSCAN1 ZKSCAN5 ZNF263 ZNF274 ZNF317 ZNF341 ZNF354C ZNF384 ZNF652 ZSCAN29

Column: mmc3.xlsx-Bat_RaTG13-Transcription_Factor_Name
Caption: Multimedia component 3
Genes (457): ALX3 ARGFX ARNT2 ASCL1 ATF2 ATF4 ATOH7 BACH1 BACH2 BARHL1 BARHL2 BARX1 BARX2 BATF BATF3 BHLHE22 BHLHE23 BHLHE40 BHLHE41 BSX CDX1 CDX2 CDX4 CEBPA CEBPB CEBPD CEBPE CEBPG CLOCK CREB1 CREB3 CREB3L1 CREB3L4 CREM CTCFL CUX1 CUX2 DBP DLX5 DLX6 DMRT3 DMRTA2 DMRTC2 DPRX DRGX DUX4 DUXA E2F2 EHF ELF1 ELF2 ELF3 ELF4 ELF5 ELK1 ELK3 ELK4 EMX1 EMX2 EN1 EN2 EOMES ERF ERG ESR1 ESR2 ESRRA ESRRB ESX1 ETS1 ETS2 ETV1 ETV2 ETV3 ETV4 ETV5 ETV6 EVX1 EVX2 FERD3L FEV FIGLA FLI1 FOS FOSL1 FOSL2 FOXA1 FOXA2 FOXA3 FOXB1 FOXC1 FOXC2 FOXD1 FOXD2 FOXE1 FOXF2 FOXG1 FOXH1 FOXI1 FOXK1 FOXK2 FOXL1 FOXN3 FOXO3 FOXO4 FOXO6 FOXP1 FOXP2 FOXP3 GABPA GATA1 GATA2 GATA3 GATA4 GATA5 GATA6 GBX1 GBX2 GCM1 GCM2 GFI1 GLI3 GMEB2 GRHL1 GRHL2 GSC GSC2 GSX1 GSX2 HAND2 HES1 HES2 HESX1 HEY1 HEY2 HIC2 HIF1A HINFP HLF HLTF HMBOX1 HNF1A HNF1B HNF4A HNF4G HOXA1 HOXA10 HOXA13 HOXA2 HOXA4 HOXA5 HOXA6 HOXA7 HOXA9 HOXB13 HOXB2 HOXB3 HOXB4 HOXB5 HOXB6 HOXB7 HOXB8 HOXB9 HOXC10 HOXC11 HOXC12 HOXC13 HOXC4 HOXC8 HOXC9 HOXD10 HOXD11 HOXD12 HOXD13 HOXD3 HOXD4 HOXD8 HOXD9 HSF1 HSF2 HSF4 IKZF1 IRF1 IRF2 IRF5 ISL2 ISX JDP2 JUN JUNB JUND KLF10 KLF17 KLF2 KLF6 LBX1 LBX2 LEF1 LHX1 LHX2 LHX5 LHX6 LHX9 LIN54 LMX1A LMX1B MAF MAFA MAFF MAFG MAFK MAX MEF2A MEF2B MEF2C MEF2D MEIS1 MEIS2 MEIS3 MEOX1 MEOX2 MGA MITF MIXL1 MLX MLXIPL MNT MNX1 MSANTD3 MSC MSGN1 MSX1 MSX2 MXI1 MYB MYBL1 MYBL2 MYC MYCN MYF5 MYF6 MYOD1 MYOG NEUROD1 NEUROD2 NEUROG1 NEUROG2 NFAT5 NFATC1 NFATC2 NFATC3 NFATC4 NFE2 NFE2L1 NFIA NFIC NFIL3 NFIX NFKB2 NFYA NFYB NFYC NHLH1 NKX2-2 NKX2-3 NKX2-5 NKX2-8 NKX6-1 NKX6-2 NKX6-3 NOTO NR1H4 NR1I3 NR2C1 NR2F1 NR2F2 NR3C1 NR3C2 NR4A1 NR4A2 NR5A1 NR6A1 NRL OLIG1 OLIG2 OLIG3 ONECUT1 ONECUT2 ONECUT3 OSR1 OSR2 OTX1 OTX2 OVOL1 OVOL2 PAX3 PAX4 PAX5 PAX7 PBX1 PBX2 PBX3 PDX1 PHOX2A PHOX2B PITX1 PITX2 PITX3 PKNOX1 PLAGL2 POU1F1 POU2F1 POU2F2 POU2F3 POU3F1 POU3F2 POU3F3 POU3F4 POU4F1 POU4F2 POU4F3 POU5F1 POU5F1B POU6F1 POU6F2 PRDM1 PRDM4 PROP1 PROX1 PRRX1 PRRX2 RAX RAX2 RBPJ REL RELA RELB RFX1 RFX2 RFX3 RFX7 RHOXF1 RORA RORB RORC RUNX1 RUNX2 RUNX3 SCRT1 SCRT2 SHOX SIX1 SIX2 SMAD5 SNAI1 SNAI2 SNAI3 SOHLH2 SOX10 SOX12 SOX13 SOX14 SOX15 SOX18 SOX2 SOX4 SOX8 SOX9 SPDEF SPI1 SPIB SPIC SREBF1 SREBF2 SRY STAT1 STAT3 TBP TBR1 TBX1 TBX15 TBX18 TBX19 TBX2 TBX20 TBX21 TBX3 TBX4 TBX5 TBX6 TCF3 TCF4 TCF7 TCF7L1 TCF7L2 TCFL5 TEAD1 TEAD2 TEAD3 TEAD4 TEF TFAP2B TFAP2C TFAP2E TFAP4 TFCP2 TFDP1 TFE3 TFEB TFEC TGIF2 TGIF2LX TGIF2LY THAP1 TLX2 TP63 TP73 TWIST1 UNCX USF1 USF2 VAX1 VAX2 VDR VENTX VEZF1 VSX1 VSX2 XBP1 YY1 YY2 ZBTB12 ZBTB18 ZBTB26 ZBTB32 ZBTB6 ZBTB7A ZBTB7B ZBTB7C ZEB1 ZFP42 ZFP57 ZIC4 ZKSCAN1 ZKSCAN5 ZNF263 ZNF274 ZNF317 ZNF341 ZNF354C ZNF384 ZNF449 ZNF652 ZNF682 ZNF75D ZSCAN29 ZSCAN4
